Gene lists read by software from the paper's tables and supplementary files (Rummagene). Names were converted to human gene symbols, whatever the organism studied; row order is not kept.

Genes (9): CHRNA5 NTRK2 ANKK1 GABARAP CYP2A6 CHRNB4 CHRNB3 KMO CHRNA3
Column: fpubh-06-00084.nxml--Gene
Caption: initiation of smoking and nicotine dependence, and four genes linked to lung cancer (Table **1**)  Examples of genes associated with health risks of tobacco smokingCHRNA3CHRNA5CHRNB3CHRNB4CYP2A6NTRK2GABARAPANKK1KMO

Paper: PMC5869936
